Paper: PMC10118179
Source: Rummagene, which extracts columns of genes from supplementary tables. Genes are given as human symbols even where the study used another organism, and not in the table's order.

Column: pone.0281834.s001.doc-0-Gene
Caption: Bio-Rad Real-Time PCR system (Bio-Rad Laboratories). Primers used for RT-qPCR reactions are listed in **S1 Table**  RT-qPCR primer sequences used in the present study.(DOC)  Click here for additional data file
Genes (11): ACAN, ADAMTS4, ADAMTS5, COL2A1, GAPDH, IL6, MMP13, MMP3, NOS2, PTGS2, TNF
